Paper: PMC11718265
Source: Rummagene, which extracts columns of genes from supplementary tables. Genes are given as human symbols even where the study used another organism, and not in the table's order.

Column: 41598_2025_Article_85799.nxml-Table_1-Gene
Genes (5): CD4, HLA-DRB1, AHNAK, HLA-DRA, HLA-DOB
